Paper: PMC7292783
Gene lists read by software from the paper's tables and supplementary files (Rummagene). Names were converted to human gene symbols, whatever the organism studied; row order is not kept.

Column: NIHMS1570876-supplement-1570876_Supp_Tab1-13.xlsx-S4_Sex-Combined_METAL_-_BMI-Unnamed_0
Caption: 1000 Genomes Phase 3 reference panel from the Asian Genetic Epidemiology Network (AGEN) consortium (**Supplementary Tables 1**)
Genes (156): ABCA1, ABO, ADCY5, ANKH, ANKRD55, AP3S2, ARHGAP19, ARID5B, ASAH1, AUTS2, BBIP1, BCAR1, BCL11A, BDNF, BRAF, BTAF1, CALCR, CASR, CCND1, CCND2, CDKAL1, CEBPB, CENPW, CLEC14A, CMIP, DGKB, DGKD, DMRT2, EFR3A, ENPP3, EPC2, ETV1, FAF1, FAIM2, FGF9, FGFR1, FGFR4, FOXA2, FTO, GCKR, GDAP1, GLIS3, GLP1R, GNAS, GNPDA2, GP2, GPSM1, GRB10, GRB14, HERC2, HIVEP2, HMG20A, HMGA1, HMGA2, HMGCR, HNF1A, HNF4A, IGF1R, IGF2BP2, IKZF2, INAFM2, INSR, ITGA1, JADE2, JAZF1, JMJD1C, KCNB2, KCNQ1, KL, KLHL42, KSR2, LAMA1, LRMDA, LRRC74A, MACF1, MAP2K5, MAP2K7, MAST2, MBNL1, MC4R, MDM4, MNX1, MOB1B, MTNR1B, MYO5C, MYOF, NF1, NFATC2, NID2, NKX6-1, NUP133, NUS1, NYNRIN, PARP8, PAX4, PCSK1, PEPD, PGM1, PIM3, PITPNC1, PKD1L3, PLEKHA1, PPARG, PRC1, PROX1, PSMD6, PTCH1, PTEN, PTF1A, RANBP3L, RASA4, RASGRP1, RBM19, REPS1, RGMA, RNF6, SCTR, SEC16B, SIN3A, SIX3, SLC12A8, SLC16A11, SLC2A2, SLC30A8, SLC35D3, SLX4, SPRY2, ST6GAL1, STEAP1, SUMO2, TCF7L2, TFAP2B, TFRC, TLE1, TLE4, TMEM154, TMEM18, TP53INP1, TRAF3, TRIB1, TSEN15, TSN, UBE2E2, VWA5B1, WFS1, WNT7B, WSCD2, ZBTB20, ZFHX3, ZMIZ1, ZNF257, ZNF703, ZNF713, ZNF738, ZNF799, ZNRF3

Column: NIHMS1570876-supplement-1570876_Supp_Tab1-13.xlsx-S5_Distinct_GCTA-Unnamed_0
Caption: 1000 Genomes Phase 3 reference panel from the Asian Genetic Epidemiology Network (AGEN) consortium (**Supplementary Tables 1**)
Genes (146): ABCA1, ABCB10, ABO, ADCY5, ANKH, ANKRD55, AP3S2, ARHGAP19, ARID5B, ASAH1, AUTS2, BBIP1, BCL11A, BDNF, BRAF, CALCR, CCND1, CCND2, CDKAL1, CEBPB, CENPW, CLEC14A, CMIP, DGKB, DGKD, DMRT2, EFR3A, ENPP3, EPC2, FAF1, FAIM2, FGF9, FGFR1, FOXA2, FTO, GCK, GCKR, GDAP1, GIPR, GLIS3, GLP1R, GNAS, GNPDA2, GP2, GPSM1, HERC2, HIVEP2, HLA-C, HMG20A, HMGA1, HMGA2, HNF1A, HNF1B, HNF4A, IGF1R, IGF2BP2, IKZF2, INAFM2, ITGA1, JADE2, JAZF1, JMJD1C, KCNB2, KL, KLHL42, KSR2, LAMA1, LPP, LRMDA, LRRC74A, MACF1, MAP2K5, MAP2K7, MAST2, MBNL1, MC4R, MDM4, MNX1, MOB1B, MTNR1B, MYO5C, NF1, NFATC2, NKX6-1, NUS1, NYNRIN, PARP8, PAX4, PCSK1, PEPD, PGM1, PIM3, PITPNC1, PKD1L3, PLEKHA1, PPARG, PRC1, PROX1, PSMD6, PTCH1, PTEN, PTF1A, PTPN9, RANBP3L, RASA4, RASGRP1, RBM19, REPS1, RGMA, RNF6, SCTR, SEC16B, SIX3, SLC12A8, SLC2A2, SLC30A8, SLC35D3, SLX4, SPRY2, ST6GAL1, STEAP1, SUMO2, TCF7L2, TFAP2B, TFRC, TLE1, TLE4, TMEM154, TMEM18, TP53INP1, TRAF3, TRIB1, TSEN15, UBE2E2, VWA5B1, WFS1, WNT7B, WSCD2, ZBTB20, ZFHX3, ZMIZ1, ZNF257, ZNF703, ZNF713, ZNF799, ZNRF3

Column: NIHMS1570876-supplement-1570876_Supp_Tab1-13.xlsx-S6_Sex-diff_METAL_-_BMI-Unnamed_1
Caption: 1000 Genomes Phase 3 reference panel from the Asian Genetic Epidemiology Network (AGEN) consortium (**Supplementary Tables 1**)
Genes (39): ADCY5, ALDH2, CEBPB, CENPW, CMIP, CPS1, ETS1, FAF1, FOXK1, GCKR, GLP1R, GPSM1, GRB10, HLA-C, HNF4A, IFT81, INSR, JAZF1, LAMA1, LMTK2, LRMDA, LRRC74A, MAP2K7, MOB1B, NID2, PDE3A, PEPD, PIM3, PRC1, RPH3A, SEC16B, SH2B3, SIX3, SLC2A2, ST6GAL1, STEAP1, TPCN1, WFS1, ZNF738

Column: NIHMS1570876-supplement-1570876_Supp_Tab1-13.xlsx-S7_Effect-size_Comparison-Unnamed_0
Caption: 1000 Genomes Phase 3 reference panel from the Asian Genetic Epidemiology Network (AGEN) consortium (**Supplementary Tables 1**)
Genes (279): ABCA1, ABCC5, ABO, ACE, ACSL1, ADAMTS9, ADCY5, AKAP6, ANKH, ANKRD55, AOC1, AP3S2, ARHGAP19, ARID5B, ARL15, ASAH1, ATP2A1, AUTS2, BBIP1, BCAR1, BCL11A, BDNF, BEND3, BNIPL, BOP1, BRAF, BTAF1, CACNA2D3, CALCR, CASR, CCND1, CCND2, CDKAL1, CDKN1B, CEBPB, CELF1, CENPW, CEP68, CLEC14A, CMIP, COMMD9, CPQ, CRHR2, CRY2, CTTNBP2, CYRIA, CYTIP, DDX18, DENND2C, DGKB, DGKD, DMGDH, DMRT2, DSTYK, DTNB, EFR3A, ENPP3, EP300, EPC2, ETS1, ETV1, EYA2, FAF1, FAIM2, FAM13A, FAM234A, FARSA, FBRSL1, FGF9, FGFR1, FGFR4, FOCAD, FOXA2, FTO, GCKR, GDAP1, GLI2, GLIS3, GLP1R, GLP2R, GNAS, GNG4, GNPDA2, GP2, GPSM1, GRB14, GRP, HAUS6, HERC2, HIVEP2, HLA-C, HMG20A, HMGA1, HMGA2, HMGB1, HMGCR, HNF1A, HNF4A, HSD17B12, HTT, IGF1R, IGF2BP2, IGF2BP3, IKZF2, INAFM2, INSR, IRS1, IRS2, ITGA1, ITPR2, JADE2, JAZF1, JMJD1C, KCNB2, KCNQ1, KIF2B, KIF9, KL, KLF14, KLHL42, KSR2, LAMA1, LCORL, LINGO2, LPL, LRFN2, LRMDA, LRRC74A, LTK, LYPLAL1, MACF1, MAP2K5, MAP2K7, MAP3K11, MARK3, MAST2, MBNL1, MC4R, MDM4, MINDY1, MLX, MNX1, MOB1B, MPHOSPH9, MRPS30, MSRA, MTCL3, MTNR1B, MYO5C, MYOF, NF1, NFAT5, NFATC2, NKX2-2, NKX6-1, NOTCH2, NRXN3, NUP133, NUS1, NYNRIN, ONECUT1, PABPC4L, PAM, PARP8, PATJ, PAX4, PCDH17, PCGF3, PCSK1, PDE3B, PDGFC, PDHX, PEPD, PGM1, PIM3, PITPNC1, PKD1L3, PLEKHA1, PNPLA3, PPARG, PPP4R3A, PRC1, PROX1, PSMD6, PTCH1, PTEN, PTF1A, PTGFRN, PURG, QKI, QSER1, RAI1, RALY, RANBP3L, RASA1, RASA4, RASGRP1, RBM19, RBM6, RBMS1, RELN, REPS1, RFT1, RGMA, RNF6, ROBO2, SCD5, SCTR, SEC16B, SH2B3, SHQ1, SIN3A, SIX3, SLC12A8, SLC16A11, SLC22A3, SLC2A2, SLC30A8, SLC35D3, SLC7A7, SLC9B1, SLCO6A1, SLX4, SMARCAD1, SPG7, SPRY2, SRGAP2, ST6GAL1, STEAP1, SUMO2, TCF12, TCF4, TCF7L2, TFAP2B, TFRC, THADA, TLCD3B, TLE1, TLE4, TM6SF2, TMCC1, TMEM154, TMEM18, TP53INP1, TRAF3, TRHR, TRIB1, TSC22D2, TSEN15, TSHZ2, TTLL6, UBAP2, UBE2E2, UHRF1, USP3, USP44, USP46, VEGFA, VWA5B1, WDR7, WDR72, WFS1, WNT7B, WSCD2, XKR6, YWHAH, ZBED3, ZBTB20, ZC3H4, ZFHX3, ZMIZ1, ZNF169, ZNF257, ZNF703, ZNF713, ZNF738, ZNF799, ZNRF3, ZZEF1

Column: NIHMS1570876-supplement-1570876_Supp_Tab1-13.xlsx-S8_Cross-ancestry_Lookups-Unnamed_0
Caption: 1000 Genomes Phase 3 reference panel from the Asian Genetic Epidemiology Network (AGEN) consortium (**Supplementary Tables 1**)
Genes (49): ABCA1, ALDH2, ARHGAP19, ARID5B, ASAH1, BBIP1, BDNF, CALCR, DMRT2, EFR3A, FAIM2, FGF9, FGFR1, GDAP1, HERC2, HIVEP2, IGF1R, IKZF2, JMJD1C, KCNB2, LRRC74A, MAST2, MDM4, MYO5C, NYNRIN, PCSK1, PGM1, PKD1L3, PTCH1, PTF1A, RANBP3L, RBM19, REPS1, RGMA, SIX3, STEAP1, SUMO2, TFRC, TRAF3, TRIB1, TSEN15, VWA5B1, WNT7B, ZBTB20, ZFHX3, ZNF703, ZNF713, ZNF799, ZNRF3

Column: NIHMS1570876-supplement-1570876_Supp_Tab1-13.xlsx-S9_Sig-EAS-Unnamed_0
Caption: 1000 Genomes Phase 3 reference panel from the Asian Genetic Epidemiology Network (AGEN) consortium (**Supplementary Tables 1**)
Genes (158): ABCA1, ABO, ADCY5, ALDH2, ANK1, ANKH, ANKRD55, AP3S2, ARHGAP19, ARID5B, ASAH1, AUTS2, BBIP1, BCAR1, BCL11A, BDNF, BRAF, BTAF1, CALCR, CASR, CCND1, CCND2, CDKAL1, CEBPB, CENPW, CLEC14A, CMIP, DGKB, DGKD, DMRT2, EFR3A, EIF5A2, ENPP3, EPC2, ETV1, FAF1, FAIM2, FGF9, FGFR1, FGFR4, FOXA2, FTO, GCKR, GDAP1, GLIS3, GLP1R, GNAS, GNPDA2, GP2, GPSM1, GRB10, GRB14, HERC2, HIVEP2, HMG20A, HMGA2, HMGCR, HNF4A, IGF1R, IGF2BP2, IKZF2, INAFM2, INSR, ITGA1, JADE2, JAZF1, JMJD1C, KCNB2, KCNQ1, KL, KLHL42, KSR2, LAMA1, LRMDA, LRRC74A, MACF1, MAP2K5, MAP2K7, MAST2, MBNL1, MC4R, MDM4, MNX1, MOB1B, MTNR1B, MYO5C, MYOF, MYOM3, NF1, NFATC2, NID2, NKX6-1, NUP133, NUS1, NYNRIN, PARP8, PAX4, PCSK1, PEPD, PGM1, PITPNC1, PKD1L3, PLEKHA1, PPARG, PRC1, PROX1, PSMD6, PTCH1, PTEN, PTF1A, RANBP3L, RASA4, RASGRP1, RBM19, REPS1, RGMA, RNF6, SCTR, SEC16B, SH2B3, SIN3A, SIX3, SLC12A8, SLC16A11, SLC30A8, SLC35D3, SLX4, SPPL3, SPRY2, ST6GAL1, STEAP1, SUMO2, TCF7L2, TFAP2B, TLE1, TLE4, TMEM154, TMEM18, TP53INP1, TRAF3, TRIB1, TSEN15, TSN, TSPAN15, UBE2E2, VWA5B1, WFS1, WNT7B, WSCD2, ZBTB20, ZFHX3, ZMIZ1, ZNF257, ZNF703, ZNF713, ZNF738, ZNF799, ZNRF3

Column: NIHMS1570876-supplement-1570876_Supp_Tab1-13.xlsx-S9_Sig-EAS-Unnamed_45
Caption: 1000 Genomes Phase 3 reference panel from the Asian Genetic Epidemiology Network (AGEN) consortium (**Supplementary Tables 1**)
Genes (97): ABCB10, ABO, ADCY5, ANK1, ANKH, ANKRD55, AP3S2, AUTS2, BCAR1, BCL11A, BOP1, BRAF, CCND1, CCND2, CDKAL1, CEBPB, CELF1, CENPW, CLEC14A, CMIP, DGKD, EBF1, EPC2, FAF1, FBXL13, FOXA2, FTO, GCK, GCKR, GIPR, GLIS3, GNPDA2, GP2, GPSM1, HMG20A, HMGA2, HNF1A, HNF4A, IFT38, IGF2BP2, INAFM2, INSR, ITGA1, JADE2, KCNK16, KCNQ1, KCNU1, KL, KLHL42, KSR2, LAMA1, LPP, MACF1, MAP2K5, MAP2K7, MBNL1, MC4R, MNX1, MTNR1B, NEUROG3, NF1, NFATC2, NUS1, PAX4, PEPD, PIK3R1, PIM3, PLEKHA1, PPARG, PRC1, PROX1, PSMD6, PTEN, PTPN9, RASGRP1, RNF6, SCTR, SEC16B, SINHCAF, SLC12A8, SLC2A2, SLC30A8, SPRY2, ST6GAL1, TCF7L2, TLE1, TLE4, TMEM154, TMEM18, TNKS2, TP53INP1, UBE2E2, WDR11, WFS1, WSCD2, ZMIZ1, ZNF257

Column: NIHMS1570876-supplement-1570876_Supp_Tab1-13.xlsx-S9_Sig-EAS-Unnamed_55
Caption: 1000 Genomes Phase 3 reference panel from the Asian Genetic Epidemiology Network (AGEN) consortium (**Supplementary Tables 1**)
Genes (101): ABCA1, ABCC8, ABO, ADCY5, ANK1, ANKH, ARAP1, ARHGAP19, ARID5B, ARPIN-AP3S2, ASAH1, ATG16L1, ATXN7, AUTS2, BBIP1, BCL2, BRAF, BTAF1, CALCR, CASR, CCND1, CDKAL1, CMIP, CTRB1, ENPP3, FAF1, FAIM2, FGFR4, FTO, GCKR, GLIS3, GLP1R, GP2, GPSM1, GRB10, GRB14, GRM8, HECTD4, HERC2, HMG20A, HMGA2, HNF1B, HNF4A, IGF1R, IGF2BP2, INAFM2, INSR, INTS8, JADE2, JMJD1C, JPH1, KCNQ1, MACF1, MAP2K5, MOB1B, MTNR1B, MYL7, MYO5C, NF1, NFATC2, NID2, NUP133, NUS1, NYNRIN, PAX4, PEPD, PGM1, PIM3, PITPNC1, PKD1L3, PLEKHA1, PPARG, PRC1, PTCH1, PTEN, PTF1A, RANBP3L, RAPSN, RASGRP1, REPS1, RNF6, RREB1, SCTR, SIN3A, SINHCAF, SLC12A8, SLC30A8, SLX4, SPPL3, ST6GAL1, TCF7L2, UBE2E2, UBE3C, WFS1, WNT7B, WSCD2, ZMIZ1, ZNF251, ZNF713, ZNF799, ZNRF3

Column: NIHMS1570876-supplement-1570876_Supp_Tab1-13.xlsx-S10_Cross-trait_Lookups-Unnamed_0; NIHMS1570876-supplement-1570876_Supp_Tab1-13.xlsx-S11_eQTL_Lookups-Unnamed_3
Caption: 1000 Genomes Phase 3 reference panel from the Asian Genetic Epidemiology Network (AGEN) consortium (**Supplementary Tables 1**)
Genes (83): ABCA1, ALDH2, ARHGAP19, ARID5B, ASAH1, AUTS2, BBIP1, BDNF, BRAF, CALCR, CASR, CPS1, DGKD, DMRT2, EFR3A, ENPP3, EPC2, ETV1, FAIM2, FGF9, FGFR1, FGFR4, FOXA2, FOXK1, GDAP1, GLP1R, GP2, GRB10, HERC2, HIVEP2, IFT81, IGF1R, IKZF2, INAFM2, JMJD1C, KCNB2, LMTK2, LRMDA, LRRC74A, MAST2, MDM4, MOB1B, MYO5C, MYOM3, NFATC2, NID2, NKX6-1, NUS1, NYNRIN, PARP8, PAX4, PCSK1, PDE3A, PGM1, PKD1L3, PTCH1, PTEN, PTF1A, RANBP3L, RBM19, REPS1, RGMA, SCTR, SH2B3, SIX3, SLC16A11, STEAP1, SUMO2, TFRC, TRAF3, TRIB1, TSEN15, TSN, VWA5B1, WNT7B, ZBTB20, ZFHX3, ZNF257, ZNF703, ZNF713, ZNF738, ZNF799, ZNRF3

Column: NIHMS1570876-supplement-1570876_Supp_Tab1-13.xlsx-S11_eQTL_Lookups-Unnamed_4
Caption: 1000 Genomes Phase 3 reference panel from the Asian Genetic Epidemiology Network (AGEN) consortium (**Supplementary Tables 1**)
Genes (27): ARHGAP19, ATXN10, CAMK2N1, CAST, CFAP69, CLDN12, DCK, DMRT2, EMC9, ERAP1, ERLIN2, EXOSC1, FGFR2, FRAT2, GTPBP10, IST1, LRMDA, MMS19, PDCD4, PGM1, PTCH1, RRP12, STEAP1, STEAP2, TRAF3, TSEN15, VTA1

Column: NIHMS1570876-supplement-1570876_Supp_Tab1-13.xlsx-S11_eQTL_Lookups-Unnamed_31
Caption: 1000 Genomes Phase 3 reference panel from the Asian Genetic Epidemiology Network (AGEN) consortium (**Supplementary Tables 1**)
Genes (7): CAMK2N1, LIN7C, MED23, MYO5C, NUS1, RRP12, RUFY3

Column: NIHMS1570876-supplement-1570876_Supp_Tab1-13.xlsx-S11_eQTL_Lookups-Unnamed_40
Caption: 1000 Genomes Phase 3 reference panel from the Asian Genetic Epidemiology Network (AGEN) consortium (**Supplementary Tables 1**)
Genes (9): ACSM1, ARHGAP19, DCK, DHODH, DMRT2, LRMDA, TSEN15, ZBTB20, ZNF703

Column: NIHMS1570876-supplement-1570876_Supp_Tab1-13.xlsx-S11_eQTL_Lookups-Unnamed_49
Caption: 1000 Genomes Phase 3 reference panel from the Asian Genetic Epidemiology Network (AGEN) consortium (**Supplementary Tables 1**)
Genes (5): ARG1, FGFR1, HP, MED23, PTCH1

Column: NIHMS1570876-supplement-1570876_Supp_Tab1-13.xlsx-S11_eQTL_Lookups-Unnamed_58
Caption: 1000 Genomes Phase 3 reference panel from the Asian Genetic Epidemiology Network (AGEN) consortium (**Supplementary Tables 1**)
Genes (62): ABRACL, ARPC5, ASAH1, ATP9A, ATXN10, AUTS2, BAG4, BBIP1, CAMK2N1, CAST, CCDC32, CD86, CIPC, COLGALT2, CSTA, DCBLD1, DCK, DDHD2, DHODH, DHX38, ECT2L, ENPP3, EPC2, ERAP2, FANCC, FGFR1, FGFR4, GNB5, HIVEP2, HP, HSD17B3, IQCB1, KCNK17, KIF5C, LGR4, LIN7C, MED23, MOB1B, MYO5C, NSD3, PARP15, PCM1, PGM1, PHLPP2, PRELID1, PTCH1, RAB24, RCOR1, RNASEK, RUFY3, SAYSD1, SKP2, SLC15A2, TECPR1, TMOD2, TMOD3, TRAF3, TSEN15, TXNL4B, UIMC1, ZFYVE19, ZNF23

Column: NIHMS1570876-supplement-1570876_Supp_Tab1-13.xlsx-S12_Biology_Summary-Unnamed_3
Caption: 1000 Genomes Phase 3 reference panel from the Asian Genetic Epidemiology Network (AGEN) consortium (**Supplementary Tables 1**)
Genes (82): ABCA1, ARHGAP19, ARID5B, ASAH1, AUTS2, BBIP1, BDNF, BRAF, CALCR, CASR, CPS1, DGKD, DMRT2, EFR3A, ENPP3, EPC2, ETV1, FAIM2, FGF9, FGFR1, FGFR4, FOXA2, FOXK1, GDAP1, GLP1R, GP2, GRB10, HECTD4, HERC2, HIVEP2, IFT81, IGF1R, IKZF2, INAFM2, JMJD1C, KCNB2, LMTK2, LRMDA, LRRC74A, MAST2, MOB1B, MYO5C, MYOM3, NFATC2, NID2, NKX6-1, NUS1, NYNRIN, PARP8, PAX4, PCSK1, PDE3A, PGM1, PKD1L3, PTCH1, PTEN, PTF1A, RANBP3L, RBM19, REPS1, RGMA, SCTR, SH2B3, SIX3, SLC16A11, STEAP1, SUMO2, TFRC, TRAF3, TRIB1, TSEN15, TSN, VWA5B1, WNT7B, ZBTB20, ZFHX3, ZNF257, ZNF703, ZNF713, ZNF738, ZNF799, ZNRF3

Column: NIHMS1570876-supplement-1570876_Supp_Tab1-13.xlsx-S12_Biology_Summary-Unnamed_4
Caption: 1000 Genomes Phase 3 reference panel from the Asian Genetic Epidemiology Network (AGEN) consortium (**Supplementary Tables 1**)
Genes (44): ABCA1, ALDH2, ARID5B, ASAH1, BDNF, BHLHA15, CALCR, CASR, CPS1, DGKD, DMRT2, EFR3A, ETV1, FAIM2, FGFR1, FGFR2, FGFR4, FOXK1, GIT2, GLP1R, GRB10, HERC2, ISL1, JMJD1C, KCNB2, MED23, MYO5C, NFATC2, NUS1, PAX4, PCSK1, PPARA, PTCH1, PTEN, PTF1A, SCTR, SH2B3, SLC16A11, SRSF10, TRAF3, TRIB1, TSN, ZBTB20, ZNF703

Column: NIHMS1570876-supplement-1570876_Supp_Tab1-13.xlsx-S13_Candidate_Gene_Description-Unnamed_1
Caption: 1000 Genomes Phase 3 reference panel from the Asian Genetic Epidemiology Network (AGEN) consortium (**Supplementary Tables 1**)
Genes (67): ABCA1, ADRA2A, ADRB3, ALDH2, ARID5B, ASAH1, BHLHA15, CALCR, CASR, CDS1, CPS1, DENND5B, DGKD, DMRT2, EFR3A, ERLIN2, ETV1, FAIM2, FGF9, FGFR1, FGFR2, FGFR4, FOXD3, FOXK1, GIT2, GLP1R, GP2, GRB10, HERC2, INAFM2, IRF2BPL, ISL1, JMJD1C, JPH1, KCNB2, MED23, MICU2, MYO5C, NFATC2, NFATC4, NKX6-1, NUS1, PAX4, PCSK1, PCYT1A, PIK3C2B, PLCB2, PPARA, PPP1R15B, PRDX1, PTCH1, PTEN, SCTR, SH2B3, SINHCAF, SIX2, SIX3, SKP2, SLC16A11, STEAP2, TFRC, TRAF3, TRIB1, VASH1, ZBTB20, ZNF257, ZNF703
